Paper: PMC8589089
Source: Rummagene, which extracts columns of genes from supplementary tables. Genes are given as human symbols even where the study used another organism, and not in the table's order.

Column: v1.xml-Table_1-Unnamed_0
Genes (8): USP15, FBXW7, SMURF2, USP10, RNF4, CDH1, RNF168, BRCA1
